Paper: PMC7054211 (part 1 of 2)
Gene lists read by software from the paper's tables and supplementary files (Rummagene). Names were converted to human gene symbols, whatever the organism studied; row order is not kept.

Column: 41586_2019_1793_MOESM3_ESM.xlsx-S4a_-_Prenatal_screening-Supplementary_Table_S4a_-_Disease_relevant_variants_in_GAsP_for_prenatal_screening
Caption: human genome sequences from previous sequencing studies (Supplementary Information 1, 2 and Supplementary Tables **1a**)  Supplementary Tables
Genes (26): GAA G6PD VPS13B PKHD1 LAMB3 SLC26A4 GALC ATP7B PAH PCDH15 CLN3 NPHS1 F5 SACS IDUA CPT2 ALDOB LAMA3 MEFV AGL CFTR MAN2B1 HSD17B4 GJB2 CNGB3 NEB

Column: 41586_2019_1793_MOESM3_ESM.xlsx-S4b_-_Disease_Var-Unnamed_5
Caption: human genome sequences from previous sequencing studies (Supplementary Information 1, 2 and Supplementary Tables **1a**)  Supplementary Tables
Genes (511): FOXE1 GPD1L PYCR2 AUH IMPDH1 RHO SCARB2 HPGD C8B GLI3 COQ8A ZEB1 ADSL SPTB PGAM2 GCK PRF1 AP4M1 TREM2 RNASEL AIPL1 FZD4 DGUOK C5 DCHS1 GDF6 AGBL1 ADA FAH SLC16A1 NPHS2 TARDBP CHD7 LPL RPGRIP1L CHCHD10 SLC25A13 FANCG POLH CDK5RAP2 APOB GNE APRT GALC TGM5 EIF2B5 MC1R PROS1 PARK7 SPG7 CEP152 HLCS GALNT3 PIK3R5 SLC26A8 RARS2 DNAAF19 ATM SPTLC1 MYO6 F2 ABCA1 CSF1R PDE6H HNF1B GFM1 HARS1 MAT1A SERPINA7 TYMP NR5A1 TMEM107 GHRHR RNF135 NPHP1 CEP41 TERT ARSA PIGG BSND CRYAB CKAP2L GJB1 GBA1 ALG6 NDUFS8 TNFRSF13B BTD MED25 IL17RD MEFV KCND3 DBT SPINK5 PTCH2 MYF6 SLC25A20 ANOS1 TK2 RAX2 TSFM INSL3 ACVR2B ADGRV1 ALG8 FKTN SLC2A9 ADAMTS10 GATA4 STAR GSS ALK UNC119 TTN HPD PCCA CYP4V2 SLC6A5 GHR MCEE KCNA5 KCNJ10 CTRC ACY1 KCNJ5 ATP13A2 ABCA4 DARS2 FAM161A AIP NUP93 ANG MCCC2 MPLKIP SH3TC2 RNASEH2B TTC7A SLC26A4 MYH7 RYR2 SERPINA1 POLG2 USH2A OPA1 DPYD SERPINA3 FGF3 CRYAA ITGB4 IARS2 MLH1 SLC34A3 CP PKHD1 SLC9A3 TGFBI UROD HBB GNRHR BEST1 PMM2 PIEZO1 ACSF3 NCF2 GNPTAB SLC12A3 GP1BA GALE ZEB2 ARFGEF2 MPO KIF1A POMGNT1 BRCA2 AGXT SLC3A1 MYBPC3 TBCK PIGN UCP3 ANK2 SLC5A2 PDE11A CLCN1 ABCB6 ABCB11 SLC22A12 EDA PRIMPOL ACADVL ZNF423 XRCC4 P3H1 CYP1B1 C9 GJB2 TENM4 UPB1 APOC2 STXBP2 COQ8B CCBE1 MMUT GYS2 CNGA1 LAMB3 POLR3A PDGFA PAX4 SLC29A3 PROK2 POLG PLA2G6 IL36RN ERCC2 CD207 EIF2B1 APOE STAMBP IFT80 MYO15A MYH6 NAGA VPS13B CNGB3 IYD SCNN1A UBA5 PGAP3 MMAB FLG ETHE1 DUOX2 KLHL10 SLC26A1 ERCC4 MSH2 SDHB BCHE PMP22 SLC7A14 SLC22A5 SDHA TRMT10C SYCE1 KIRREL3 CNGB1 SNCB FUS DHTKD1 INPPL1 KCNH2 MMP9 SLCO1B1 CYP27B1 PER3 SCN3B RAPSN SLC4A1 MC4R CCDC88C RAG2 RSPO4 CHRNG SLC26A2 COL4A5 SFTPC UMPS CNGA3 ANO5 CYP19A1 FUT6 ACADS GAA CHD4 C7 CPT2 DPAGT1 LARS2 ZFPM2 HPS1 RET XPC TRMU RSPH1 EPB42 NOBOX HGSNAT HEXA ACTN2 SLC17A9 FSCN2 CFTR COL4A4 CHEK2 MICU1 KCNE2 SUMF1 SLC52A2 RAD50 PLCD1 SAMHD1 COL6A2 TPP1 HYLS1 NPHP3 OTOF ANK1 HGD DAG1 ADAR CPT1A SATB2 EDAR PDE6B TTR ASB10 XPA LHFPL5 PRSS56 SLC6A19 VWF LDB3 PLG SOX2 ATP7B PHYKPL LIG4 HJV GRHPR TCTN1 DSP BBS1 RYR1 TINF2 TUBB1 C19orf12 SELENON LAMA2 LIPT1 MUTYH HAX1 KCNJ1 ETFDH PINK1 MYOC NOTCH3 HELLS G6PC1 PDX1 NBN GUCA1B ASCC1 SRP72 SCN9A KLKB1 SBF1 CCDC40 TBXAS1 AGPAT2 AMPD1 ACADSB NKX2-5 UROC1 MED23 CARS2 SYNE2 TPK1 CBS B3GLCT GDF3 CAV3 EDARADD HEXB MYO7A CD36 PROKR2 GBE1 PYCR1 PYGM TGM1 ABCC2 SPTA1 PEX1 F11 PROC CBL PAH F5 SUGCT ABCG5 TMPRSS15 CPA6 SERPINB7 ZNF469 PEX6 MFSD8 F10 CUBN TMC1 NTF4 ACO2 RDH5 CTSD LSS LBR CLN8 HSD17B3 NLRP12 IGHMBP2 TFR2 ERBB4 SPINK1 GJB3 SIL1 TSHR TNNT2 EYS MAPT PTCH1 CYP7B1 DNAH1 CYP27A1 CTH HTRA1 NLRP7 GRM6 WFS1 FMO3 SOX17 AMH TSEN2 DHCR7 CRB1 SMAD9 CLCNKA MTHFR NF1 SLC52A3 TRPM1 MTO1 KLF11 CRELD1 SCN5A ALPL KLF1 SGCA PYGL GPR179 IFT122 G6PD DYSF FERMT1 DLD GMPPB LIPA HOXD13 MMACHC EYA1 EXT2 PCBD1 MSX1 MLC1 PDHX WNT10B GALT CFAP418 ODAD2 COX4I2 RTEL1 HBD TYR MCCC1 STRA6 UGT1A1 MYPN LRRK2 PKLR CCNO TGIF1 CPLANE1 KCNQ4 PLEKHG5 SLC2A10 RPE65 COL6A3 WNT10A ANKS6 TMPRSS6 EXOSC8 KIAA0586 ARSB UNC13D ASS1 PMS2 SCO2 KRT8 ABCC6 OCA2 PRNP SERPIND1 CEP290 RGR APOC3 GLB1 BCS1L APOA1 COX15 MKS1 NUBPL NPHS1

Column: 41586_2019_1793_MOESM3_ESM.xlsx-S4b_-_Disease_Var-Unnamed_11
Caption: human genome sequences from previous sequencing studies (Supplementary Information 1, 2 and Supplementary Tables **1a**)  Supplementary Tables
Genes (508): HEXB TGIF1 MAPT PKLR RET C8B AMPD1 MTHFR PDHX CYP4V2 DPYD SPTLC1 SLC26A8 PEX6 ACO2 RHO SLC3A1 SDHA ACADSB GBA1 NTF4 HOXD13 ZEB1 SH3TC2 DHCR7 ANK2 CKAP2L CSF1R COX4I2 MC4R AMH MED25 MCCC2 LRRK2 CCBE1 LIPA APOC3 EYA1 ADAMTS10 ETHE1 F5 PDX1 SATB2 MYH7 UNC13D CPT1A SLCO1B1 ADSL GDF3 FAH SLC34A3 DNAH1 KCNH2 ZEB2 KCNA5 PKHD1 CCDC40 BCS1L LSS SERPINA1 CPLANE1 IYD POLR3A RAG2 SPTA1 WNT10A KLHL10 NOTCH3 PER3 GUCA1B SYNE2 MPO MCEE C7 MCCC1 RYR1 TK2 SLC26A2 CEP152 CFTR MPLKIP CEP41 C9 MSH2 KLF1 SPINK5 GALNT3 STAR FUS POMGNT1 EXT2 NKX2-5 GHRHR PTCH2 SLC2A10 TARDBP GHR AIPL1 ANK1 CCDC88C IMPDH1 ABCB11 F11 CHD4 TRMU COQ8A SLC2A9 SNCB RNASEH2B ACTN2 ALG6 LIPT1 CBL FMO3 AIP FERMT1 PYCR2 SLC29A3 SOX2 DHTKD1 PCBD1 NUP93 FGF3 ACADVL LAMA2 APOA1 MAT1A CTSD KCNJ1 CYP19A1 ASCC1 GALT GNE AUH ANG IFT80 ZNF469 PGAM2 TGM5 EYS VWF CYP7B1 TMPRSS6 SLC6A19 BBS1 STRA6 SERPINA3 MYOC PEX1 DCHS1 NBN SFTPC CPA6 GPD1L TNFRSF13B PLA2G6 USH2A G6PD GBE1 CD207 NLRP7 TMPRSS15 RTEL1 TTC7A SOX17 PROC ETFDH STXBP2 PRNP PCCA CAV3 PRSS56 KIAA0586 COL6A2 ADAR NLRP12 CHEK2 DPAGT1 MMUT TERT HARS1 IGHMBP2 HPGD ADA SRP72 SLC17A9 CRYAB ACVR2B ASB10 TNNT2 XPC OCA2 TRPM1 ZNF423 COL6A3 INPPL1 FUT6 MYBPC3 CBLIF PDE11A MYO6 PIK3R5 NCF2 WFS1 CP SLC6A5 SLC26A4 UBA5 NDUFS8 ABCG5 MYF6 HAX1 DUOX2 UROD GP1BA F2 RNF135 SPINK1 COL4A5 FLG CRB1 GJB2 OTOF PROS1 ARSA RPE65 RAD50 SLC26A1 PDE6H MLH1 EDARADD DARS2 CUBN MEFV INSL3 PRIMPOL CYP27A1 HPS1 GCK SAMHD1 CLCN1 POLG2 KCNE2 ALG8 MMAB PAX4 CHD7 IARS2 SELENON CYP1B1 LARS2 RARS2 IFT122 ADGRV1 NAGA EDA CNGA3 GALC FKTN EIF2B5 TTN CYP27B1 SLC25A20 SCNN1A ARFGEF2 ALPL P3H1 TBXAS1 MYH6 ATP13A2 EPB42 HPD PLCD1 BEST1 GRM6 DAG1 TSEN2 ANO5 HGD ACSF3 IL17RD DBT ACY1 TGFBI PIGG SIL1 GNPTAB PTCH1 HYLS1 PGAP3 OPA1 SYCE1 CLCNKA TPK1 CNGB1 WNT10B PYGM BSND G6PC1 LIG4 MLC1 SLC4A1 PMS2 XPA TTR TINF2 COL4A4 COQ8B KIF1A UGT1A8 FSCN2 TSHR RPGRIP1L GJB1 HGSNAT UNC119 CBS DYSF NOBOX TMC1 SLC9A3 GDF6 CPT2 NPHS2 GFM1 NPHP3 GJB3 ABCC6 KIRREL3 ANOS1 PROK2 RDH5 MYO7A F10 SLC52A2 B3GLCT ABCB6 ODAD2 CD36 MICU1 CTH KCND3 TREM2 PARK7 PIGN APRT CDK5RAP2 UCP3 C19orf12 TSFM COX15 GMPPB EXOSC8 LAMB3 PLEKHG5 ERCC2 C5 SCN3B ITGB4 PMP22 AP4M1 GLI3 KLF11 GALE CTRC RAX2 NUBPL ABCC2 CRYAA PYGL TRMT10C FOXE1 DNAAF19 SLC12A3 LDB3 SLC22A12 HEXA MSX1 HJV POLH ALK AGPAT2 MKS1 FZD4 UROC1 GSS FANCG NPHS1 ATP7B NF1 RAPSN MMP9 XRCC4 ERBB4 HBD SCN5A MTO1 PROKR2 KCNJ10 KCNJ5 PYCR1 GNRHR PMM2 PINK1 POLG MMACHC ASS1 SCARB2 PDE6B PRF1 EIF2B1 APOE ABCA4 MYO15A HTRA1 PIEZO1 RGR UMPS VPS13B ERCC4 GATA4 GAA GYS2 DLD KCNQ4 HBB RNASEL PDGFA TYR GLB1 SERPINA7 KLKB1 LHFPL5 LBR CFAP418 HLCS IL36RN TBCK PHYKPL MFSD8 RSPO4 NR5A1 CEP290 SDHB DGUOK ABCA1 APOC2 TMEM107 SUGCT ZFPM2 CARS2 RSPH1 TPP1 LPL PLG MYPN MED23 ANKS6 SPG7 TYMP MUTYH DSP TFR2 SERPINB7 BCHE NPHP1 CCNO CHCHD10 CNGA1 SLC16A1 APOB TUBB1 TCTN1 CNGB3 CHRNG CLN8 BRCA2 HSD17B3 TENM4 SLC52A3 SUMF1 HELLS ARSB SERPIND1 SLC25A13 GRHPR SLC22A5 SPTB UPB1 AGXT BTD SGCA TGM1 STAMBP MC1R SMAD9 SLC7A14 PAH RYR2 EDAR ATM FAM161A SCN9A SLC5A2 ACADS CRELD1 KRT8 SBF1

Column: 41586_2019_1793_MOESM3_ESM.xlsx-S4b_-_Disease_Var-Unnamed_53
Caption: human genome sequences from previous sequencing studies (Supplementary Information 1, 2 and Supplementary Tables **1a**)  Supplementary Tables
Genes (478): MPO AGBL1 HAX1 C7 GFM1 CYP19A1 SRP72 RDH5 PGAP3 NDUFS8 GRHPR TTN SERPINA3 HEXA MCCC2 FAH KLF11 TYR SAMHD1 TYMP PYGM ALG8 GALC POLH GJB2 SLC25A13 HSD17B3 GNE GHR TARDBP FUT6 CPT1A G6PC1 POMGNT1 NUBPL RNASEL CAV3 KLKB1 ACSF3 ZNF423 SMAD9 GHRHR GSS MAT1A SLC17A9 XRCC4 SBF1 CLCNKA HOXD13 SCO2 RYR1 CNGB3 ADAMTS10 FZD4 TCTN1 TSEN2 RYR2 CTH CHEK2 KCNQ4 TTR DLD KIAA0586 SLC16A1 TINF2 RARS2 CBL MCEE CNGB1 LAMB3 KRT8 MYH7 CYP1B1 PRSS56 SPTA1 UBA5 CRYAB CHRNG PLG DNAAF19 CYP4V2 UROD DCHS1 ZEB2 SLC5A2 FUS HGSNAT MED25 MMACHC RAX2 CYP27B1 BCS1L ACADSB ZEB1 PIGG MFSD8 GPR179 AIPL1 BBS1 NLRP7 TRMU MPLKIP CEP41 TTC7A DUOX2 ACTN2 PLA2G6 HPGD HELLS HJV CD36 EPB42 COL4A5 TNFRSF13B VWF CNGA3 ACO2 SELENON CTSD CFAP418 IYD PIK3R5 G6PD CCDC88C TSFM RNF135 TUBB1 F10 PARK7 PAX4 LARS2 APOC3 OCA2 LSS VPS13B GNRHR GPD1L MYO15A COL4A4 BSND ZNF469 APOB RAD50 SERPINB7 TSHR RAPSN MSX1 FOXE1 SATB2 MTHFR UCP3 TRPM1 KCND3 ARSA SLC34A3 ANKS6 MYH6 KCNJ1 SLC2A10 EIF2B5 GJB1 SUGCT ANOS1 ANK1 DHTKD1 TGIF1 FANCG PDE6H GAA TNNT2 ALPL CCDC40 SCARB2 PIGN SPTLC1 TENM4 SLC26A4 TRMT10C MYO6 SLC52A2 NKX2-5 DYSF DHCR7 GLI3 PDE11A B3GLCT C5 GDF3 HBD USH2A P3H1 GALE SPINK1 BRCA2 ADSL CPA6 PCCA BEST1 PHYKPL PDE6B CKAP2L PROK2 CUBN GUCA1B ANG MYO7A PAH ACY1 MYF6 SFTPC ABCA1 APOC2 GLB1 ABCC2 COX4I2 PYGL GATA4 C8B TERT EIF2B1 HYLS1 IMPDH1 GBE1 ABCC6 CTSA CP ADAR MMP9 CHD4 SLC2A9 SLC26A8 FSCN2 SCN3B CHCHD10 SLC52A3 ACVR2B SIL1 PEX6 ODAD2 LIPT1 IL17RD MYPN TMC1 CD207 ABCB11 NOTCH3 ABCB6 LIG4 NUP93 GDF6 NBN SOX17 MUTYH IL36RN STRA6 MSH2 NR5A1 TREM2 GYS2 ATP7B OPA1 MC1R COL6A3 TGM1 POLR3A GRM6 RTEL1 MEFV RAG2 MTO1 SLC7A14 AGPAT2 F2 HNF1B MKS1 LAMA2 SLC22A12 KCNE2 STAR PLEKHG5 KLHL10 HLCS ETFDH TK2 CYP7B1 CDK5RAP2 NCF2 GP1BA RGR FGF3 AUH F11 SLCO1B1 ATM CLN8 CEP290 CPLANE1 XPC LBR SCN9A ANO5 HGD ALK TGFBI UPB1 FERMT1 DBT MMUT IARS2 EDAR HPS1 CSF1R CCBE1 KCNJ5 CYP27A1 ZFPM2 KCNH2 RPGRIP1L PMM2 SCN5A POLG GALNT3 CTRC SERPINA7 PDHX AIP TPK1 SERPINA1 ANK2 UNC119 RET TBCK LRRK2 EYA1 SUMF1 GJB3 MED23 ERBB4 CBS DARS2 CRYAA NTF4 OTOF SPINK5 UNC13D PYCR1 DGUOK KCNJ10 ABCA4 MICU1 NPHS1 PGAM2 EDA RSPH1 BTD STAMBP CNGA1 ATP13A2 PINK1 KIRREL3 F5 PTCH2 PROS1 POLG2 AMH KCNA5 SLC12A3 C9 WNT10B HARS1 RNASEH2B INPPL1 ARFGEF2 SLC9A3 GNPTAB TMPRSS6 DPAGT1 FMO3 CFTR MLC1 RPE65 INSL3 EXOSC8 NPHP3 SLC29A3 AMPD1 PDX1 COL6A2 MYBPC3 UMPS ACADVL PROC RHO ADA PIEZO1 PTCH1 FLG HPD AP4M1 PER3 LHFPL5 NPHS2 CCNO EYS HTRA1 ASCC1 SERPIND1 NAGA BCHE TGM5 IFT122 DNAH1 DSP CARS2 CRB1 DAG1 DPYD CHD7 ACADS PLCD1 SLC4A1 ERCC4 SCNN1A FKTN MCCC1 SYCE1 PKHD1 UROC1 SOX2 SYNE2 CEP152 ERCC2 SLC26A1 CRELD1 PKLR ABCG5 PYCR2 IFT80 EDARADD ALG6 COQ8A SNCB GMPPB ASB10 SLC25A20 COX15 SH3TC2 COQ8B ASS1 PEX1 CPT2 WNT10A TFR2 SPTB PRF1 PCBD1 SLC6A19 SLC3A1 NLRP12 MYOC SGCA SPG7 APOE HBB RSPO4 PROKR2 CLCN1 TMPRSS15 C19orf12 SLC22A5 SLC6A5 TBXAS1 STXBP2 SLC26A2 EXT2 PRIMPOL NOBOX SDHB

Column: 41586_2019_1793_MOESM3_ESM.xlsx-S4c_-_Rare_alleles-Unnamed_5
Caption: human genome sequences from previous sequencing studies (Supplementary Information 1, 2 and Supplementary Tables **1a**)  Supplementary Tables
Genes (455): ERCC2 RAPSN UPB1 HTRA1 ASB10 TK2 G6PC1 MMAB GAA APOC2 HPGD BCHE CPT1A ABCC2 ASCC1 PLA2G6 CYP19A1 EPB42 NOBOX TYR SERPIND1 SCN9A RSPO4 CYP27B1 TREM2 F2 ADAR ACADVL SLC29A3 COL6A3 XRCC4 PDE11A BRCA2 XPA MYH6 PMM2 LRRK2 PCBD1 IMPDH1 TGM1 LARS2 PAX4 GNE ACY1 CCBE1 HPS1 HYLS1 ZNF469 DHTKD1 ABCC6 RHO SOX2 PLEKHG5 SPINK1 SLC17A9 CYP4V2 TMPRSS6 EDAR AGBL1 KLF1 CSF1R NPHP3 HGD ADSL IL36RN STAR TARDBP MYOC FERMT1 NR5A1 LDB3 FANCG XPC LHFPL5 SLC26A4 SLC5A2 ADGRV1 ANK2 PRNP RET LBR AGXT PDE6H FKTN KIRREL3 TMC1 APOC3 BBS1 IFT122 COL4A4 AMH UBA5 MEFV LIG4 SCNN1A SLC22A12 SPTB FAH KIAA0586 TGIF1 GDF3 MYF6 OTOF ZFPM2 NAGA ERBB4 TTC7A PTCH2 APOB CPLANE1 GRHPR MFSD8 ITGB4 RPE65 GHR PYGM KCND3 MAT1A IL17RD SLC25A13 RDH5 SLC25A20 GP1BA PTCH1 EYA1 RARS2 C7 TINF2 MTO1 PYCR2 SLC2A9 SH3TC2 RTEL1 PDHX HGSNAT DBT TBXAS1 TGM5 CRYAB MSH2 RAD50 COQ8A PAH EIF2B1 GFM1 IARS2 GALE CHEK2 PROS1 ACADSB CRYAA SLC9A3 ACADS SLC3A1 SAMHD1 SLC34A3 MED23 SCN3B USH2A TGFBI COQ8B AIP PMS2 CPT2 GATA4 CHRNG TRPM1 DYSF DNAAF19 ADAMTS10 TSEN2 HELLS LPL TMPRSS15 LAMB3 STXBP2 POLG RGR LSS SLC6A5 PLCD1 MCCC2 FZD4 WFS1 PKLR SERPINA1 ZEB2 MPO ALG8 INPPL1 MLC1 MAPT GHRHR NTF4 SLC52A3 FAM161A GMPPB IYD CRELD1 MC4R SATB2 PRIMPOL CEP41 DPAGT1 UROD MMUT F5 FLG DLD CKAP2L CBL CP ALK RSPH1 CARS2 CTSD KCNJ1 AMPD1 SNCB CYP27A1 GDF6 C5 TBCK PYCR1 ATP13A2 KCNJ5 F11 PKHD1 CTRC GBE1 PDE6B PARK7 UROC1 GCK EDA APOA1 STAMBP ASS1 PIEZO1 MYH7 SLC26A8 EIF2B5 HOXD13 NBN DSP IGHMBP2 ETHE1 SLC6A19 MSX1 DNAH1 MCCC1 TRMT10C CNGB1 RPGRIP1L RNF135 SPG7 BCS1L GALT MKS1 MICU1 ANKS6 FMO3 CCDC40 HEXA DHCR7 INSL3 TNNT2 WNT10A SLC22A5 ODAD2 CNGA1 GALNT3 FUS PCCA HSD17B3 UMPS SYCE1 HBB SLC4A1 GRM6 RNASEH2B BTD ANO5 ZNF423 GUCA1B MMP9 ACO2 CDK5RAP2 PIGG SRP72 KIF1A ATM PDGFA CHD4 TTN NUP93 ERCC4 CYP7B1 BSND ARSA GJB3 MYO7A FGF3 DAG1 SCN5A CFAP418 PMP22 ALPL ABCA4 TCTN1 CLCN1 BEST1 NLRP7 TUBB1 CAV3 CHCHD10 ABCB11 GYS2 TMEM107 PROKR2 B3GLCT WNT10B TPK1 TYMP MED25 GNPTAB NDUFS8 NF1 COL6A2 MTHFR ABCG5 MMACHC LAMA2 SDHA GNRHR COX15 MYBPC3 DARS2 CD207 EDARADD CLCNKA VWF IFT80 LIPT1 CLN8 SLC52A2 SPTLC1 UNC13D SBF1 NPHP1 TRMU TFR2 CEP290 PIGN SPTA1 SLC26A1 MC1R SIL1 MYPN CNGA3 SLC2A10 PLG POLR3A KCNH2 KCNJ10 SUGCT RNASEL AUH ALG6 TENM4 TSHR PGAM2 HBD NKX2-5 SLC12A3 MLH1 SGCA C8B PGAP3 PROC SMAD9 ABCB6 SELENON CFTR HEXB SUMF1 RAX2 SCO2 HARS1 KCNQ4 MUTYH PRF1 PHYKPL HAX1 ABCA1 RYR2 PEX6 STRA6 ACTN2 ACSF3 CRB1 RYR1 COX4I2 OPA1 KLHL10 SLC26A2 AGPAT2 KCNA5 GJB2 CCNO EXT2 CYP1B1 NLRP12 AP4M1 APRT TERT KCNE2 EYS NOTCH3 ANG HLCS HNF1B GLB1 ATP7B SPINK5 CHD7 TPP1 PROK2 SDHB AIPL1 PYGL ANOS1 SLCO1B1 UCP3 GPR179 ETFDH DCHS1 MPLKIP SERPINB7 PINK1 HJV ADA P3H1 SLC16A1 CCDC88C EXOSC8 PEX1 LIPA SCARB2 GBA1 CBS GALC KLKB1 OCA2 VPS13B

Column: 41586_2019_1793_MOESM3_ESM.xlsx-S4c_-_Rare_alleles-Unnamed_11
Caption: human genome sequences from previous sequencing studies (Supplementary Information 1, 2 and Supplementary Tables **1a**)  Supplementary Tables
Genes (452): ABCB11 KCNH2 SMAD9 ACSF3 COL6A3 INPPL1 PIGG PLEKHG5 TNNT2 SCARB2 RARS2 SNCB LIPA RAD50 PROKR2 MMACHC SIL1 TENM4 RNF135 KCNJ1 PDE11A MTO1 CFAP418 KCNE2 C7 IFT80 AGXT ANOS1 HEXA CYP19A1 POLR3A GYS2 RPGRIP1L LAMA2 GBA1 BBS1 LPL ANKS6 SCN5A SBF1 IL36RN ALPL XRCC4 PDE6B HARS1 SLC6A19 PCCA SLC2A9 CBLIF TCTN1 SPINK1 GNRHR VWF PGAM2 CD207 PRIMPOL MED25 ZNF469 SPINK5 RYR1 KIRREL3 SH3TC2 PIGN ASCC1 MYH6 SLC52A2 SLC9A3 SLC4A1 TK2 PYCR2 FGF3 TMEM107 MED23 CLN8 NDUFS8 SPG7 TREM2 PLG TRMT10C ANK2 MPLKIP OPA1 HGSNAT GATA4 SLC17A9 PIEZO1 MUTYH BCHE LIPT1 FZD4 OCA2 SERPINB7 SRP72 F11 CRB1 PEX6 TPK1 BTD GFM1 PMS2 ABCA1 MYF6 TTN CYP7B1 SLC5A2 PCBD1 GALT FKTN SLC2A10 STAR GCK USH2A PLA2G6 SATB2 CCNO SLC26A2 GHRHR CP WFS1 PKHD1 BEST1 LRRK2 MMP9 CYP1B1 ABCA4 SERPINA1 EYA1 NR5A1 IGHMBP2 PDHX DAG1 VPS13B NTF4 PINK1 COQ8B KCNJ5 APRT MMAB CTSD ABCC2 KLHL10 AUH CARS2 SDHA CCBE1 ERCC4 NOTCH3 DHTKD1 FLG RPE65 SCNN1A WNT10B BCS1L LIG4 ATP7B CNGA1 TMPRSS15 SUMF1 UPB1 ATM CEP41 HBD EXT2 CPT2 RSPH1 CBL SLC34A3 TYR MLC1 GP1BA NOBOX PDGFA C8B PLCD1 ACY1 DSP ALG6 EXOSC8 RGR TMPRSS6 CBS BSND COL6A2 CDK5RAP2 HSD17B3 HGD MICU1 SAMHD1 TARDBP GJB3 FUS C5 GAA PROK2 APOB PHYKPL TPP1 TGM1 CKAP2L ABCC6 F5 SCN9A AP4M1 TFR2 B3GLCT HYLS1 ACO2 CHRNG HPGD AMH MAT1A MCCC1 ANO5 HLCS ZNF423 F2 CPLANE1 SLC52A3 XPA PAX4 CLCN1 ADAR SPTB NLRP7 AIP MPO ABCB6 STRA6 EIF2B5 UNC13D GRM6 SELENON PTCH2 GBE1 SLC26A4 ASB10 NAGA ERCC2 COQ8A LHFPL5 TINF2 WNT10A NLRP12 AMPD1 MYH7 RHO UBA5 NUP93 ALG8 PAH EDA CYP27B1 MFSD8 EDARADD SERPIND1 TERT TRPM1 ACADSB CHD7 POLG KCNQ4 PDE6H GJB2 GHR SPTA1 KLKB1 RSPO4 INSL3 ACADS PGAP3 GDF6 CTRC SUGCT LSS FAM161A PKLR PRNP CCDC88C BRCA2 PROC TBCK TMC1 KIAA0586 NF1 MEFV GUCA1B CPT1A DNAAF19 CEP290 APOC3 PEX1 SLC25A20 TUBB1 DHCR7 KCNA5 COX4I2 DBT PYGM XPC MCCC2 LBR OTOF CRYAB EPB42 UCP3 CSF1R MMUT EDAR LAMB3 ERBB4 SOX2 ATP13A2 HAX1 GNE CNGA3 MLH1 TTC7A NKX2-5 DNAH1 CFTR MC1R SLC6A5 HEXB SCN3B PMP22 GRHPR MYOC SLC3A1 TSHR RNASEH2B SGCA MYBPC3 LDB3 HJV GALE ITGB4 SLC25A13 MAPT CCDC40 ZFPM2 TGIF1 KCNJ10 ETFDH PARK7 RET SDHB RAX2 NPHP1 RTEL1 SLCO1B1 PYGL HELLS ETHE1 RDH5 COL4A4 MTHFR ANG GDF3 CHD4 P3H1 GLB1 SLC26A1 DLD TYMP CNGB1 EYS NBN MSX1 APOA1 SYCE1 IYD FAH LARS2 GMPPB KLF1 ODAD2 HOXD13 IL17RD HBB RNASEL SLC12A3 DARS2 ZEB2 TGFBI RYR2 CRELD1 HTRA1 DPAGT1 CYP4V2 ABCG5 TSEN2 COX15 TBXAS1 PMM2 STXBP2 PRF1 PTCH1 CLCNKA SPTLC1 IARS2 ACADVL IMPDH1 IFT122 APOC2 PYCR1 GALC SLC22A5 SLC22A12 STAMBP FMO3 AGPAT2 SLC26A8 ADSL KIF1A CYP27A1 MYPN MKS1 UROC1 PROS1 FANCG GNPTAB CRYAA DYSF AIPL1 RAPSN ACTN2 DCHS1 UMPS CHEK2 ALK ASS1 ADA EIF2B1 G6PC1 UROD NPHP3 ADGRV1 FERMT1 TGM5 GALNT3 MSH2 TRMU MYO7A SLC16A1 KCND3 CHCHD10 MC4R HPS1 ARSA SLC29A3 ADAMTS10 CAV3
